Paper: PMC4898705
Gene lists read by software from the paper's tables and supplementary files (Rummagene). Names were converted to human gene symbols, whatever the organism studied; row order is not kept.

Column: pone.0156045.s010.docx-0-Gene_Name
Caption: S4 Table and Fig 3. The dominant pathway was ribosome with 40 down-regulated genes (**S5 Table**)  Putative genes related to ribosome with altered expression.(DOCX)  Click here for additional data file
Genes (35): MRPS6, RPL10A, RPL14, RPL21, RPL22, RPL23, RPL23A, RPL24, RPL26, RPL27A, RPL29, RPL30, RPL35, RPL37A, RPL38, RPL39, RPL3L, RPL5, RPL7, RPL8, RPL9, RPS10, RPS12, RPS15A, RPS16, RPS17, RPS21, RPS24, RPS25, RPS28, RPS3, RPS3A, RPS4X, RPS7, RPS8

Column: pone.0156045.s014.docx-0-Gene_name
Caption: contraction, calcium signaling pathway, and transforming growth factor β (TGF-β) signaling pathway et.al) in **S9 Table**  Putative significantly differential expressed molecules and genes enriched in pulmonary artery contraction related pathways.(DOCX)  Click here for additional data file
Genes (25): ACTG2, ADORA2B, ADRA1B, ADRA1D, ARPC1B, BMP7, CALD1, CAMK4, GNAS, GUCY1A1, IRAG1, ITGA8, MYLK, NCKAP1L, OXTR, PIK3R5, PIP5K1B, PLCB4, PTK2B, RAMP1, SKP1, SLC25A6, SLC9A1, SPHK1, VDAC1

Column: pone.0156045.s013.docx-0-Gene_name
Caption: metabolism related pathways (peroxisome, adipocytokine, arginine and proline synthesis, tryptophan synthesis et.al) in the **S8 Table**  Putative significantly differential expressed molecules and genes enriched in fatty acid and ammo acid metabolism related pathways(DOCX)  Click here for additional data file
Genes (30): ACSBG2, ACSL1, ACSL5, ALDH7A1, ASNS, ASPA, CAT, CDO1, CHUK, CYP1B1, DDO, DNMT1, FOLH1, GPX1, IL4I1, LDHA, LDHB, MAT1A, NFKBIA, NFKBIE, NPY, PPARGC1A, PTGDS, SCD, SOCS3, STAT3, TBXAS1, TNFRSF1A, TNFRSF1B, TRAF2

Column: pone.0156045.s006.docx-0-Gene
Caption: pairs for the selected genes were designed using Primer 5 and are shown in **S1 Table**  Primers of selected genes for qRT-PCR.(DOCX)  Click here for additional data file
Genes (11): ACTB, CCL20, IL13RA1, IL2RG, IL6, MAPK11, MX1, RPL27A, RPL8, RPS24, TNFSF10

Column: pone.0156045.s011.docx-0-Signaling_molecules
Caption: signaling pathway which was highly related to pulmonary artery remodeling, with 35 up-regulated genes (**S6 Table**)  Putative significantly differentially expressed molecules and genes enriched to the cytokine-cytokine receptor pathway.(DOCX)  Click here for additional data file
Genes (24): CCL20, CCL4, CCR5, CSF3, CX3CL1, CXCL13, CXCL14, CXCL8, HGF, IFNGR1, IL10RA, IL10RB, IL12RB1, IL13RA1, IL18, IL1B, IL1R2, IL1RAP, IL20RA, IL2RG, IL4R, IL6, IL6ST, TNFSF10

Column: pone.0156045.s011.docx-0-Gene_name
Genes (24): BMP7, CCL20, CCL4, CCR2, CSF1, CSF3, CSF3R, CX3CL1, CXCL8, IL12RB1, IL13RA1, IL18, IL1R2, IL1RAP, IL20RA, IL22RA2, IL2RG, IL4R, IL6, TNFRSF11A, TNFRSF1A, TNFRSF1B, TNFRSF21, TNFSF10

Column: pone.0156045.s008.docx-0-Gene_name
Caption: cytokines were repeatedly enriched to those six GO terms and they were shown in **S3 Table**  The 13 DEGs that repeatedly enriched to 6 significantly enriched GO terms(DOCX)  Click here for additional data file
Genes (7): CCL20, CCL4, CSF3, CX3CL1, CXCL8, IL6, TNFSF10

Column: pone.0156045.s012.docx-0-Gene_name
Caption: like immune response related pathways (Toll/RIG -like receptor and MAPK signaling pathways) in the **S7 Table**  Putative significantly differential expressed molecules and genes enriched in immune response related pathways(DOCX)  Click here for additional data file
Genes (25): CCL4, CHUK, CXCL8, DHX58, DUSP3, DUSP4, DUSP5, GADD45A, IKBKE, IL1R1, IL1R2, IL6, MAP3K6, MAP3K8, MAPK11, NFKB2, NFKBIA, NTF3, NTRK2, PIK3R5, PTPN5, SPP1, TNFRSF1A, TRAF2, TRIM25
